Source: Rummagene, which extracts columns of genes from supplementary tables. Genes are given as human symbols even where the study used another organism, and not in the table's order.

Genes (1513): CEP68, ANKLE1, PFKFB2, LINGO3, PRKCH, CPNE1, CHST3, MPZL3, APOOL, ZNF579, FBXO42, S100A12, CCS, SMAP2, ANKRD16, PDGFB, MT1A, MLC1, PLP2, SHE, MPZL1, RBBP8, CEP41, CPNE2, TNS3, BTNL8, ZNF541, SIRPD, ELOVL7, MFHAS1, MMP9, PRXL2B, MEIOC, LARP1B, ZNF714, ZNF558, ERCC2, THRA, MRPS24, SUGCT, HMBS, ACTN1, PADI6, ZNF334, CLEC6A, SPSB2, MRPS31, SLC5A4, PDXP, ZFTA, ERFE, SULT1B1, TESK1, TLE6, MYLK4, H2AC17, ZNRF3, ANKRD13C, LPIN1, IFI44L, KCP, LPL, ACAT2, ADPRM, FAH, C4orf36, KDM4D, FAM234A, IFNLR1, OAS2, SOBP, SLFN5, ZDHHC19, CDYL2, ZNF768, CRHBP, ASTE1, GGPS1, NTRK1, ERC2, IDI1, URM1, DEPDC7, H3C6, TSC22D1, DNAJC10, RDM1, IBSP, LIPN, DPYS, COL9A2, OGN, ZNF566, IGSF9B, ADAM12, ASPNAT, APP, TMEM87B, TREML2, DES, SRRM5, TSPAN33, STRIP2, SLC9C1, SRRM3, PPP3CC, RXFP2, SAMD4A, DENND5B, HIPK4, SNAI2, CD93, PTGR2, BTG2, FARP2, MAP1LC3B2, HLA-DQA1, SIRPB2, INSM1, GLMP, RBM23, ERLIN1, CD180, TIMP1, RGS18, ALG6, ZNF34, TASP1, PKN2, FCGR2B, CES3, ZNF211, BTN3A2, RETN, SERAC1, SLC5A6, SPPL2A, PDGFRB, BCKDHA, DPYSL4, FAM50A, NPR1, PDGFRA, FTCDNL1, TNNI2, MT1G, NXF3, MYH11, SCAP, IRX6, ALDH4A1, CCDC121, PPP1R13B, RMDN3, AR, KLF10, TRIM37, KLHL31, CATSPERG, TBX20, ZNF615, CCDC152, CCDC68, GYS1, FSD2, C15orf40, GOLGA6L10, RTL8B, ZNF300, CLYBL, ASAH2, C5orf34, STX17, RAG1, GJC2, THAP7, MSX2, UBOX5, ZFP57, TXNRD3, SEMA6B, C4BPA, PHTF2, LRRC9, ZNF205, C8B, PHETA1, NEURL2, SPP1, INAFM1, TFAP2E, SLC12A4, WNT11, ZNF586, SNN, ZNF875, WSCD1, FAM53A, ORC2, AQP2, TNF, AKR1E2, DORIP1, DCXR, GMCL2, OTOF, DSEL, ENTR1, ADRA2B, DUS4L, APLP1, NIPAL2, BSN, ZNF502, GSG1, SNX24, ASB3, CRB1, MOXD1, SLC2A4RG, CCL2, VNN1, NUTM2D, PACS2, FSTL3, DNAJC28, TMEM145, TMTC1, ARL9, MYOM2, CEP70, NPLOC4, ATPSCKMT, BRD8, ZNF480, WDR18, ZBTB7C, GNE, RNF112, SLC45A3, RWDD2B, RAB2B, AKR1C3, COL9A3, MMEL1, BTN2A1, LTBP3, IL17RB, LRRCC1, CPD, NR3C2, FREM1, ZMYND19, CALHM3, KLHL35, DOP1A, NIBAN2, ABCA6, SOFU1, TMEM52, TMEM151A, PEX6, SLC25A43, TIMM44, VARS2, SIN3B, DGLUCY, PNPLA1, ITSN1, PRH2, NKAPL, FDPS, NPIPB15, NTSR1, ARL15, TSKS, NEURL1, KRT10, ZSCAN12, APAF1, SLC9B1, RHBDD3, CDS2, ECT2, RHEBL1, CAPRIN2, HOXB5, POLR3K, TTC39C, TRIM9, GJC1, PKD2L1, RUMY1, ZNF256, PLP1, GNG4, GOLGA7B, CDC42EP1, PGF, SPATA22, GOLGA8O, BIVM, SEZ6L, TMEM185A, RFFL, DDX55, PCSK9, CHMP4C, CDCA7L, AP3S2, AK5, VSNL1, RNF166, NOX4, HLCS, SCN10A, SPINK6, PLD3, VHL, ARHGAP24, RGL3, KANSL3, MSMO1, FAM171A2, SNRNP48, SLC26A1, ATP6V1E2, GPR55, C5orf47, GLMN, DYNC1I1, LSM11, SERPINC1, GNG11, DUSP22, SEMA6A, DIABLO, SUSD1, SNX21, RAB40C, PCBP3, CHADL, CXCR2, TBC1D20, RNF133, XKR9, PCYOX1L, ZXDA, P2RY13, RNASE2, CIROZ, DBNDD2, KCNK7, UBN1, DNAAF4, KRABD1, SIRT3, PLAAT1, SAT1, PTCD2, MARCHF8, ACTL10, JPH4, ST7L, DGCR6, MXI1, P3H1, BATF3, ASMTL, CCL17, PRR3, MLYCD, GSDMA, NME1-NME2, HLA-DQB1, C9orf153, PDE6H, FAM3B, SURF2, MAP3K21, PTH2R, MYO16, GRPR, ZXDB, TMPRSS6, RGS9BP, OAS3, RSPH3, DBP, TICAM2, LOC102723475, MELTF, GALNT15, INSIG1, QPCT, SLC22A3, GRK4, APOM, SLC15A3, XRRA1, MORN4, DUSP15, SIPA1, TTC4, ETV5, PAQR5, DCBLD1, ADGRF3, POLI, CYB5A, FAM209A, EPHX3, ADGRG2, MEIKIN, CDNF, LDB2, PHLDA1, RTN4RL2, ZNF133, TSEN2, ZNF223, RAP1GAP2, ADCK1, ZNF506, STRIP1, DLGAP3, CEACAM1, TRIB3, CLEC1B, ZNF432, GOLPH3L, DISP2, PIP4P1, ATP8B3, MKNK1, CLHC1, TNFRSF10C, GSG1L, ZNF879, SORL1, SLC7A8, GNRH2, C8orf88, TDRD6, RUBCNL, FOLR3, CARD19, HSPA12B, HDGFL3, TDRD10, THBS1, EEF1AKMT2, GTF2I, CDH19, ARB2A, RMND5B, C7orf25, MYL4, STKLD1, HGH1, DRD5, MSH4, VWA5A, SETSIP, CALHM1, ESYT3, ARSK, SEM1, C9, ATP5F1D, NSUN6, SCML2, HIF3A, ZNF625, TBC1D22A, ALKAL1, TPRN, SIK1, RIOK3, PIWIL4, INO80B, SHFL, NDUFAF7, ITGB8, LRRC39, CCR1, TSNARE1, PLA1A, CBR4, CD207, AGBL5, SLFN12, GPATCH2, ENPP3, CCDC144A, ASPHD1, SLC25A16, ZNF565, TRPM8, H1-0, RUFY4, ZDHHC18, CEP57L1, AACS, CDADC1, ADRB3, ZNF107, MED10, BEGAIN, OSBPL5, CTAGE15, CASTOR1, GDA, SFXN2, DNAH8, UGGT2, ABITRAM, CDH20, SOCS1, FCER1A, STK10, METTL25B, HTR2B, SLC24A4, TRIB1, PDE9A, PLA2G1B, RAB9B, FAM133B, DHRS2, H1-10, TRIM36, IMMP2L, GFPT2, TADA2A, PRRT4, MLST8, RRP8, LAMA1, THBS4, COA1, ARHGAP10, TBC1D14, PNMA3, SUPT20H, ZNF552, RPAIN, NEUROG3, ZNF429, MAP4K3, TSSK6, SYNDIG1, PHLDA2, MCCC2, ATP6V0A2, NIPA1, NOS3, SLC1A5, LPIN2, ATAD3C, NQO2, NBPF15, ZNF30, CCR10, SPTBN4, AOC2, SNAPC3, MEGF10, ATP5MF-PTCD1, ZNF18, C17orf113, PADI2, ZNF207, GNA11, ITPKC, SLC2A13, PRPF3, SSC4D, FSCN3, ZSCAN9, SMAD4, CYP51A1, ZNF311, RCL1, ZNF253, TEK, CEP85, B4GALT2, ZNF514, SULT1A3, ZNF560, SLC9B2, RALGDS, CIPC, ING1, TTPAL, PANO1, PSPC1, SLC19A3, NICN1, EVI5, PDIA5, CCDC125, LBP, SLC37A1, PLEKHG4, OR6N1, L1TD1, PI15, NUTM2B, ARFRP1, ARL16, PRSS41, AP4B1, OR6N2, GOLGA8R, PMM2, KRT79, ANKRD61, RTL6, MPP1, YOD1, CD14, H3-3A, RBM10, FXYD6, POFUT3, LRRC8C, CHRNA6, ACRBP, PDE1B, REPS1, HNRNPCL1, TECTA, EPOR, ENPP6, TMEM266, FAM117B, GPCPD1, ZNF738, NOSTRIN, CTSV, MAPK8, GBP3, TBCEL, GPR142, C16orf96, RPS26, NUDT11, ZNF175, P2RY11, CLIP3, ADGRB3, TLDC2, NT5M, FKBP5, PURG, COL22A1, MYO15A, ZIK1, MAP2K2, STAG3, NUDT4, NADK, APOE, PRKRIP1, STAT2, SLC39A4, MPV17L, BTNL3, SOX30, CERCAM, TMEM229B, SMN1, CLEC11A, SERPINE1, MTG2, TPGS2, FAS, ZBP1, CNBD2, PAGR1, RAB6D, SLC48A1, ZNF77, ABI3BP, DGKQ, XRCC3, P2RX7, SLC29A3, HCN2, KCNS1, ZNF574, HOMER2, UNC13C, CTSW, ZNF154, JUN, PCDH12, WDR45, TEAD2, EPSTI1, EAF2, KRABD2, ZNF528, GAS2, CTRB1, ZACN, KLHL6, FMO4, OSGEP, TTI1, CD302, LOC102724159, ZSCAN25, SAP30, IPCEF1, ZNF709, TCFL5, PLEKHA1, CD82, HNRNPCL2, LZTFL1, KCNG2, FGL1, CARMIL1, JADE2, CCL4L2, DIP2C, POTEF, GSTZ1, ISL2, ZNF79, PTCHD4, NAA10, HAMP, BCAT1, ZNF430, KLHL41, SDHAF2, FAM110A, BMP8B, TTC38, SLITRK5, L3HYPDH, EPB41L5, UBQLNL, AQP9, NUDT6, PHKG2, MEP1B, DISC1, BTBD2, TEF, IRF5, FKBP3, DHRS11, MOSMO, INTS7, FLCN, C19orf38, ZCWPW1, DCAKD, PCBD2, TMEM191C, TUFM, IL17C, OCM, FAHD2B, DHX35, PSIP1, ZNF696, MAP7D3, USP27X, MGARP, SHOX2, TFB1M, GCFC2, ZNF471, LRRC61, MYBPC1, DEXI, NRN1, SAMD9L, A2M, CERS3, TMEM150A, TCP10L, KLHL36, NPM2, SYN2, BARD1, SDC4, NNT, BRSK2, RMI2, ARHGEF9, PPP1R15A, PHYHIP, IRF1, CACNA2D4, CNN2, ZNF366, TOP6BL, IDE, NPW, ROBO3, TNNT1, WDR5B, MAPK3, SAGE1, CDKL1, C10orf71, KRT6B, CCL7, GEMIN5, HSD17B7, HOXB3, TBC1D22B, H2AC18, SBK3, UBTF, MOCOS, CNMD, PAX5, NGLY1, GGACT, BEX5, SLC2A8, HAUS6, GRIN1, CTPS2, ZNF711, SMAD6, GUCY1B1, ADGRD1, ANKRD29, CIDEC, KLHDC8B, JAK2, RGPD4, SLC14A2, PRX, MCU, PPP2R2D, DCP2, RFTN2, SLC17A7, BOLA2-SMG1P6, ZNF792, CSF3R, LILRA2, PPEF1, UFSP1, GRM1, ALDOC, ZFP90, NR1D1, FANCG, DHDH, HAO1, DOK5, NUDT2, ADAMTS1, IPO4, ZNF595, MAL, MICAL2, GOLGA8Q, SPIN4, ICAM4, CCL13, SARS2, FAM89B, HLA-DOA, CKAP4, PSMC3IP, TMTC4, ST6GALNAC3, CUL1, H4C14, HSPB1, MSL1, TUBGCP2, MAP10, ZBTB8A, HSPBAP1, CHRAC1, LYG1, EFCC1, FDXR, GPRASP3, ORAI2, CRYZ, LYL1, ERG28, MMP24OS, AOAH, EBPL, EHD3, RIPOR3, MT2A, CMTM1, TBC1D32, ZFAT, CYB5R2, TSC22D4, ZNF839, YES1, STARD3, IRAK2, MTCL3, BCL2L12, SNAI3, IKBKE, FAM241B, ANK2, SPSB1, P2RY12, ANGPTL6, MAP3K13, PM20D1, NAGPA, POLG, ITGA6, SCARB2, PLCL2, HIBCH, FBXO44, C11orf71, OOEP, TMEM41A, DEPP1, GSTT2B, LCT, PIP4P2, CDYL, TBX18, TTC23, DEPDC4, DEPTOR, AGAP2, NKX3-1, C8orf48, LRP12, FOXRED1, ZNF771, PDK1, POU4F3, EMILIN2, SCRG1, ZNF626, MBTPS1, LDHC, PIGO, DHRS1, COX19, PIGM, MAP4K2, CHIT1, GGT1, WDR64, KCNAB2, TRNT1, EIF5AL1, ANAPC4, CLEC5A, ZNF543, ADAM11, GKAP1, MACROD1, SEMA3C, SLC22A17, DDTL, BBS2, PTTG2, ZNF3, TPST2, PLAG1, NEK8, NMUR1, GPX7, MMP1, HSF2, PIP5KL1, GADD45B, ACTR3C, BCL2L2, CDK17, ACOX3, ADAMTSL2, B3GNT7, HORMAD1, WWOX, RND1, TMT1B, RASGEF1A, MLLT11, TEC, TMEM252, CXXC5, EDA, PLAC8, ITGB3BP, ZNF600, SPRYD7, CFL2, PSTK, PDXK, IPPK, ADRB2, PVALB, ZRSR2, DNAJC4, ZNF737, ZFP82, MMAB, HHIPL1, DIRAS3, PPAN, RHOU, ELL, BMAL1, FITM2, DRP2, TMC1, CSNK1A1L, NTM, KCNE5, SYTL4, TRIM28, MEF2B, C19orf73, PLCL1, SLC35G2, ZNF83, POMZP3, XXYLT1, UBALD2, ADAMTS15, NUDT7, ENTPD5, LAMB2, VIL1, ZNF512, ICOSLG, TRIM34, NXPH3, IFIH1, KYNU, ZNF347, CEP19, RTL10, TMEM181, CPS1, TRIM61, JMJD4, SEMA5B, ZNF710, EMILIN1, DBI, RFX8, CISH, SLC35D4, PLCXD1, LINS1, FBXL22, SLC26A8, ADAM15, ZFPL1, C10orf143, ADGRE1, SPECC1, TANGO6, PTPRH, CHRFAM7A, TRIM32, P4HA3, KNSTRN, ADCY10, NT5DC3, WNK4, RBP4, IL7R, CCDC87, DEFB1, CA11, KCNJ1, ZNF138, IFNA1, MIPEP, CEP78, SWT1, PLEK2, FES, DISP1, PDE3A, TFDP3, AFAP1L1, PNMA8A, APOC2, FNDC4, SHISAL2A, CACNA1G, IL17RA, NEO1, CAMK2G, B3GAT2, PCED1B, DPF2, MAST1, PICK1, TSSK3, ZKSCAN7, COPG2, ZNF527, MARVELD1, NGRN, CCL24, ZNF607, ABCB5, CD300A, UBE2E3, TMEM255B, RGPD8, UBE2D1, CMTM7, RNF17, PFKFB1, BEX1, SYCE1, A4GNT, REG4, GYPE, ZNF215, HMGB2, ZNF492, SRGAP2B, PDE4DIP, ZNF730, OPHN1, ORM1, TUFT1, ZNF555, PRPF31, CHD1L, FOXD4L1, GOSR2, KLKB1, PLA2G4C, LIPJ, SCMH1, H2BC5, GFI1B, ZNF559, ST14, MEAK7, FAM209B, ACSM5, SPATA21, SLC35F6, PCARE, CAMKK1, ULK4, TRIP10, BAMBI, MRPS25, SIGLEC15, AQP8, RBM4B, H1-6, ABHD14A-ACY1, ZNF620, MAP3K15, CNTNAP2, PNMA2, SLC9A7, NEDD4, OLFML3, RAC3, SPATA1, NUDT17, HHIPL2, ZNF7, JUP, PRELID2, MCTP1, MRPL23, KCNJ14, MYZAP, GIMAP8, EXOC4, DNAAF19, INKA1, COL6A3, ZNF517, NMNAT2, RTP2, KCNQ1, AQP11, TIGD7, GLB1L3, GPR161, RXFP1, AMIGO1, RNLS, STX3, PRICKLE1, ADORA3, REEP6, MRM1, LMTK1, EPHB2, REPIN1, GTF2H2, MED24, ZNF425, ZNF747, TNNI3, RGPD3, KIF7, TNFRSF10A, CACNA1C, HSPE1, CFP, TXNRD2, COL8A2, OR2W3, TSLP, QSOX2, F8A1, ZNF274, PSMG4, GLIPR1L2, RPAP1, JSRP1, CPSF4, ARMC9, CCDC122, LONRF1, COL6A6, DPT, FAN1, USP28, PHOSPHO2, PLA2R1, VPS35L, GPT2, PPP2R3B, RHOQ, HRH4, WDR24, DNLZ, ARSG, BGLAP, S100A8, LRP2, RIC3, KALRN, GCNT2, RNF144B, ZNF775, MESP2, LONRF3, PRR19, TLR6, PPP1R3G, USP46, ZC3H11B, GATD3, HADH, C1orf74, GPR160, ZNF641, ZNF677, OSBPL3, STK38, COL3A1, ENPP7, ZFP30, GSAP, GNPNAT1, POLL, H2BC21, TMUB1, GYPB, ASB1, ROGDI, SLC35E3, METAP1D, WHAMM, TUBB3, ZNF302, IL6R, ZNF343, SCD, NPB, ZNF416, NAT2, PXMP2, FABP3, CSRNP2, TRIM13, CKLF-CMTM1, RCBTB1, NCKIPSD, CYP2D6, NDUFV3, KIAA0513, ZNF287, TMEM51, EPN2, PUS7, CLEC4G, RAD51B, C11orf65, UTS2, CTBS, PUDP, USP15, SIPA1L2, ATP2A1, INTS11, KDM6A, NTAQ1, AWAT2, ATG10, LHB, GRIN2A, PDGFC, ABCD1, TRMT13, SYNC, STIM2, CAGE1, CFD, SLC2A14, TSPAN10, PIWIL2, CYTL1, GPR153, B4GALT4, MYMX, CARD8, RGPD2, ING5, ULBP1, PXT1, ITGAD, CDKN2AIP, TDP1, PIGB, SNX32, ACSS3, EBP, NFE2, L3MBTL2, MEFV, CASP12, CSF2RA, C5, SIGLEC6, ARHGEF35, LRFN1, PCDHGA12, ZNF235, KLHL42, PKD2L2, DGCR2, ACTRT3, IQCB1, CLIC2, YPEL4, RPEL1, NNMT, NIPAL3, MGME1, TOGARAM1, IL27RA, FHL3, VLDLR, NNAT, ZNF878, EID2B, SMC1B, AURKC, VSTM1, L3MBTL4, CCDC73, PRNP, TARP, TAF1D, C3AR1, SUCNR1, RNF148, LACC1, TCAP, SLC44A5, CEMP1, CA2, TFDP2, GARIN5A, PIK3IP1, TUBB8B, CENPQ, ZNF337, CRYBB1, DDIT4L, PC, PKD1L3, KDELR3, ZNF433, HDAC5, LFNG, CCDC12, ZNF224, RIMS2, HHAT, LETM2, MED11, CEACAM3, SRSF12, RNF215, SOX12, MKNK2, TPD52L1, RPP14, UCHL1, ELFN1, STC2, SLC16A6, ZNF283, TRIM72, MADCAM1, FNTB, ZNF843, MTRF1, PNMA6A, TNFRSF10D, SLC35B2, DNAJB4, ATXN7L3, HHIP, DDX60L, PWP2, NCF1, SLC25A39, LILRA6, MBLAC1, NCLN, IL15, NPR2, TACR1, SUV39H2, ALG11, SPATC1L, CD163L1, ZBTB12, ARSA, SLC39A13, ABCC4, FIGNL2, SPEG, NAIP, IL17D, SLC1A2, ZNF382, CSKMT, TTLL12, TLE1, KCNMA1, UBFD1, TMEM17, HOXA9, TET1, SURF6, OTUD7A, SPOCK1, SLC16A10, SPIDR, FAM20C, SCML1, SLC26A4, BCAR1, C15orf62, NETO2, ARHGEF19, EDNRB, DLG2, HOXB4, LBX2, FBXO24, TJP2, FXYD5, THNSL1, SYNGR1, MX1, SFXN5, RNF122, ZNF880, ZNF85, PPP6R2, ITLN2, LILRB1, MTHFSD, HTR1F, RPH3AL, POTEI, MMP7, PEG3, ZNF695, VASN, PNKD
Column: NIHMS1693697-supplement-4.xlsx-Gene_Module_4-A1BG-AS1
Caption: and 40 negative correlations among 24 cell populations and 26 gene modules (Figure 5A; **Table S5**)

Genes (592): ALPL, MUC5AC, CYP2A13, CCL28, AHNAK2, NFATC4, DNAL1, ANKMY1, TMPRSS7, CES4A, PTPRG, BBOX1, PCP4L1, RAP1GAP, PLAAT2, STX19, FOXI1, GSTA2, HMGA2, FERMT1, SYNGAP1, PLEKHG6, TNNT3, DSP, SLC7A4, OTUD7B, TPM2, TLCD5, GABRB3, IFT22, HEY2, C1orf21, GNMT, ZNF853, WNK2, DNAH1, FER1L6, SH3RF3, NUP62CL, BCL2L15, IFT172, CBY1, DRC9, AMOTL2, SPARCL1, LARGE2, GPR156, BIK, PTPN21, CCDC191, IL22RA1, DLG3, NRG4, AJUBA, CCN1, PDE1A, KLHDC8A, WEE1, ACADL, MUC2, LURAP1L, WDR86, CAVIN1, NUAK1, TMEM132A, SLC1A1, CSMD1, TSPAN12, LRP4, CFH, ASS1, CRIP2, FBLN1, NXN, INTU, MAP9, TCIM, CDC20B, JPH1, GPRC5A, CYP4B1, KBTBD12, CLSTN2, KANK1, CCDC110, SMOC2, SRPX2, LRRC26, EGFL6, PIEZO2, CLDN8, LTK, POSTN, ACSBG1, PYGO1, HSD17B13, SEC14L5, IGSF11, ADAMTS9, THRB, HES1, FAM171B, TRMT9B, PASK, SPA17, NHSL3, LEKR1, WASF3, HMCN2, AOPEP, CLCNKB, TAGLN3, WDR54, PTPRS, PIK3C2G, PLSCR4, ZNF703, FCGBP, STEAP4, STRA6, ZNF556, TLCD3A, NDNF, HR, CCDC157, VWC2L, OXTR, ASB4, CNKSR3, FGFR3, ELK3, F2RL1, WDR90, GRM5, ANKRD35, CEP83, FAXC, EML6, SEC61A2, TSPAN13, PIAS3, CYP26A1, WNK3, IP6K3, IL33, DZIP3, CEACAM6, SLC16A11, RHOV, B3GNT3, SGPP2, MYO1D, PRTFDC1, FOXE1, MACROD2, CSRNP3, EHD2, CCND1, ABCA10, ZSWIM5, DAB2IP, EYA2, OSMR, B4GALNT2, DRC4, RGS4, TP63, ALDH3A1, KIF27, KRT17, GJB4, SPDEF, PPP4R4, ID1, ARHGEF33, CYP2B6, EPPIN-WFDC6, KRTCAP3, UBXN10, FAM107A, IGSF9, LAYN, GRTP1, CTTNBP2, TCN1, LZTS3, HGD, CCDC24, NCALD, SPTBN1, PKP1, DOC2A, PCDHAC1, OLFML2A, SLC22A4, MINDY4, PCDH9, EPHX2, PDE10A, GLB1L2, RNF180, KCNMB2, ENTPD3, CNTD1, CAPN8, TMEM47, LAMA5, CACNA1D, FSIP2, SULF1, MAGI3, SMAD9, C11orf52, MRLN, TNC, KCNB1, SEMA5A, ATP10B, CSTPP1, COL4A6, DUSP14, RNF183, FAM47E, C14orf132, EPHA7, PAMR1, ABCB11, FRK, ARHGAP23, CCDC8, ARHGAP33, MAGIX, VEGFC, TENT5B, DNALI1, HOOK2, COL17A1, PPP1R36, PDLIM4, WIPF3, RNF39, MAT1A, EFNA5, DLL1, CYP2C8, C20orf96, LRRC34, HEY1, TIPE1, EPS8, PPP1R1B, EPHB4, SMAGP, RNF43, HSPG2, GJB5, CCDC158, SLC16A5, PLEKHH1, KHDRBS3, CROCC, FAAH2, BSPRY, CFB, DUSP19, ADRB1, UPK1B, OVOL2, USP2, GALNT3, NALF2, CLCA4, SLC6A14, SACK1A, SCAND3, RND2, RNF128, ASXL3, KIF24, CCDC40, DMPK, SLC26A5, FERMT2, THSD4, HS6ST2, GRAMD2A, HOGA1, MYEF2, DRD1, IFT80, CRACD, SYT12, ASIC1, MCIDAS, ADGRB2, MAOA, SLC10A5, CCDC178, ID4, SH3RF1, LONRF2, HSPA12A, RBBP8NL, COL28A1, GPR87, UGT2A1, JPT2, C2CD4B, CDKL2, PEX5L, BARX2, LAMB3, PSCA, CUBN, PLEKHH2, DBNDD1, PLA2G10, KRT23, HUNK, RGS7BP, WNT4, ADH7, ARSJ, C16orf89, BEST4, FBXW10, NEURL1B, SIAH3, C6orf52, TTC21A, TTC12, C16orf46, WDR19, MKRN2OS, DERL3, TMPRSS11D, SEC14L3, UGT8, RAB6B, DNAJA4, PRRT3, SLC51A, CRISP2, SCNN1G, KLHDC9, HID1, CNTNAP3, RNF32, MISP3, KRT4, DMRTA2, TBC1D19, PRMT8, TNS4, CFAP157, MYO3A, SHISA6, SH3D19, KIAA0825, LYPD6, CTXN1, CMTM8, SERPINB5, SSUH2, SLC6A8, GRAMD2B, GALNT5, DSCAML1, AZGP1, DPY19L2, CSPP1, DMGDH, SHISA9, FBXW10B, TFF3, CCDC180, LRRN1, LOXL4, NCS1, VEPH1, SH3RF2, CADM4, CRYM, TRIP13, ZNF454, RBM24, TXLNB, DMRT2, TSPAN11, ADAMTS14, C14orf39, GPX2, TNK1, NBEA, ZFR2, ABCA9, CYP4F12, SNCAIP, BTNL9, GLI2, CNTF, ELMO3, TMEM178A, CTNNAL1, SFN, SH3GL3, DNM3, TGM3, ADPRHL1, ANKRD31, NTS, RHPN1, PTOV1, MUC20, TRIM3, EFNB2, LMTK3, CACNA2D1, FAT2, KCNJ16, FER1L5, SMPD3, SPATS1, ZSCAN1, TMEM200C, GJA4, ENTPD8, TRPC1, SSBP2, NPAS3, CDC42EP5, PIP5K1B, MYORG, GPM6B, NOTCH3, GJB3, FLRT3, NEK11, SDCBP2, TMEM213, CHRNA9, TM4SF1, REM1, SLC5A1, FOXC1, WNT9A, KRT15, GJB1, C1orf141, CFAP119, FOXA3, ZNF157, CLCA2, IFT54, CROCC2, PAIP2B, SEMA3E, C1orf226, CGNL1, SERPINB11, CYP4Z1, TRAF4, ACBD7, FGF12, ASTN2, TBX1, SHISA2, GLRB, FAM221A, RGS17, CHST4, PLCH2, TMCO5A, PON3, REEP1, CFAP99, UCN3, DYNC2H1, DYNLT2B, NECTIN4, CNTN5, OBSL1, PYROXD2, GSDMB, PGAP1, RAB3B, RABL2A, EFCAB12, ADRA2A, SHOC1, PODXL, LRIG1, S100A14, KRT5, SPATA33, VIPR1, CCDC184, ARX, STEAP1, MST1R, RALGPS1, LCN2, TMEM238L, SLC6A9, LRP5, PANX2, CA8, USP51, FUT6, RBM20, SLC9C2, ANXA8, MAOB, DENND2C, FHOD3, GPR39, CFAP92, FUT3, PARD6B, ATP6V1C2, CELSR2, BMP3, ISYNA1, HS3ST1, FHAD1, SYNE4, CBLC, VSIG2, WHRN, CEACAM5, DOK4, FAM161A, MOBP, CACNB4, IGFBP3, PPP1R16A, CDH1, FMO2, CASZ1, CCDC13, RHBDF1, PALM, BCAM, NOS2, ASAP2, PIK3R3, PCDHAC2, FAM171A1, CEL, OSCP1, IRF6, BEND5, GPX8, SERPINB13, NEIL1, AGBL3, HEPACAM2, SERPINB4, REC8, CYP39A1, RASIP1, NEDD4L, NFASC, CX3CL1, ZNF440, MORN1, SGSM1, SERPINB7, PLEKHG4B, PRKD1, STYK1, ADAMTSL3, PLEKHA5, RAI2, CCDC138, CYB561, SRGAP1, CYP7B1, RAB17, DNASE1, IRX2, GYG2, ARHGEF26, FKBP6, RAPGEFL1, C1orf210, CYP2F1, FOLH1, CA12, DHRS9, TMEM8B, METTL27
Column: NIHMS1693697-supplement-4.xlsx-Gene_Module_5-AADAT
Caption: and 40 negative correlations among 24 cell populations and 26 gene modules (Figure 5A; **Table S5**)

Genes (835): GCSH, ATOSB, PSMD6, TOMM34, SQSTM1, AGK, C5AR1, DAPP1, NOP2, HBEGF, HPGD, GPAT3, MRPL41, ACSF2, NOL6, TPGS1, ZBTB21, LPAR3, ISG20L2, NFS1, IRAK4, H4C16, LY86, CYFIP2, RNF121, TARBP2, PPP1R35, NOP16, PSMA8, SYNGR2, EFCAB11, CELA2A, STK24, STX10, DAO, PDSS1, ZNF408, DPM3, C4orf33, LOC102724023, LSG1, ATP5IF1, HECW2, H4C9, CDK20, GLIPR1, ABHD17B, CD69, CSNK2B, CLIC4, EXD1, CASP3, TECPR1, JMJD8, FPGS, TRMT10A, PPM1F, CCDC42, RBCK1, SLFN11, PCDH18, FBXW4, HDAC6, DIXDC1, GTF3C2, ZNHIT2, CHRNA5, ACOT1, XK, GNG12, RRM1, UNC93B1, TRPM1, TOR4A, H2BC11, GPR180, ZWILCH, AGPAT2, RABGGTA, MPLKIP, MT1H, NUB1, POGLUT1, GALNT2, CTU1, RPL39L, HOXB6, ZBTB17, ZNF329, HCAR3, GET1, DRG2, STIMATE, PEX14, TMEM263, BBLN, SNRNP35, FCRL6, IL12RB1, PTPN20, PDE11A, RALY, MPZ, NTPCR, CDC34, PLAAT5, EEF1AKMT1, DDHD2, CCIN, PMM1, DCUN1D3, ZNF799, FGD2, EHBP1L1, ARL14EPL, RTN1, LRRC75A, ST3GAL1, SPINT1, POLR2H, CDCA4, CTSC, NUCB1, ARRDC3, SPIN2B, PBLD, GPR149, ATAD3A, MAP3K8, CLDN7, ENDOG, EVI5L, RNF126, WFDC13, WDR55, CYBC1, KBTBD6, DNAJB2, CD74, ARMH1, H2BC12, ST3GAL3, SORD, MED20, ZNF823, MED19, VKORC1, SIGLEC5, NT5C2, HLA-A, TNFRSF1A, UQCC3, MFSD6, IL27, HLA-DRB5, PDGFD, ISOC2, NCBP2AS2, BLVRB, CCAR2, EFNA4, FBXO34, TENT4B, CREM, UBP1, HNRNPL, C4orf46, CD276, BOLA2B, UBE2A, TMEM237, ARIH2, NCK1, H4C8, MLKL, ABRACL, MCEE, IDH3G, HYCC1, ZWINT, JMJD6, ITIH2, PNOC, DRGX, TSPAN17, GNA13, RITA1, PLK2, METRNL, HYOU1, YDJC, ASGR1, BBS4, LRFN4, TMTC3, NELFCD, INKA2, WIPI2, CENPS, TBC1D9B, SACK1G, TMEM223, VPS33B, UBXN6, BAG1, POGLUT2, PLEKHA4, RASSF1, DNAJC11, FGF10, NAMPT, ERCC1, MIEF2, DYNLRB1, PARP10, SLC49A3, POLR3H, TMUB2, NEU3, S100A3, CERS5, DCAF12, TPRA1, OGDH, AMACR, TNFAIP1, STK38L, DDA1, TMCO2, HP, STRN4, HTRA2, FBXO7, PTPRE, TMPRSS11E, ALDH16A1, MRPL4, SMC6, ARMC5, SLC38A12, IRF2BP1, MBOAT4, TMEM50B, ENTPD6, NAPA, SLC43A2, PIM3, TXNDC15, H4C11, HLA-G, MIEN1, ABCF1, EXT1, DMC1, CAMKK2, CYTIP, TKFC, TUBB2B, NOC4L, OTULINL, SLC35G1, PMF1, MT1F, NFE2L1, CCZ1, SPINDOC, LIN9, C8orf82, H4C13, FTSJ1, ZBTB7B, MSRB1, CYSTM1, OPRL1, MTFP1, MEX3D, TMEM117, PARPBP, STT3A, UST, TMEM177, NMRAL1, TUBA1A, DDX39A, COLGALT1, RUNDC3B, HSF1, DNAJC9, ZFP69, RYR1, PIGU, RASL11A, CEP44, GNB1L, PARS2, NUDT14, HDHD3, CHRM4, SDSL, IL1RAP, IVNS1ABP, PPP2R5B, STMP1, STXBP2, DCPS, ZNF776, C8A, TNFSF13, ERF, OR3A2, PPP1R15B, OPA3, CH25H, BIN3, DNAJC1, MTMR11, CCDC106, BRAT1, TNIP2, P4HA2, SMKR1, PNMA1, CSF2RB, H2AC8, FPR2, MTFR1, AP1S2, BTG3, CANT1, RPS6KB2, RAB3C, KLC4, XPNPEP1, C15orf61, CABLES1, PAX8, SEPTIN9, PCYT2, CLUL1, SGMS1, ZNF229, ZNF688, S1PR4, LY6K, TIPIN, EXOC3L1, ALAD, LMO4, SETD9, SPSB3, RASSF7, CSRNP1, TRPC4AP, NOD2, ALG2, PGP, H4C2, U2AF2, FAR2, BAG2, RNF34, CISD1, TMEM141, UBE2T, ZBED1, SRF, RGSL1, VCF2, TMEM35B, RAC2, ITIH5, ATP1B3, ZC4H2, GADD45GIP1, QTRT1, GAPDH, CMC1, TOR3A, LOC730098, UBE2J2, CDKN2D, UPP1, KANSL2, DNAJC30, CHCT1, ZFTRAF1, ID3, ATP1A1, INTS15, DHFR, PODXL2, COPZ2, ATP6V0E2, STK25, MCUR1, C16orf95, ZNF284, SPI1, HMGN3, INHBA, ITGAV, TCHH, ATPAF2, PANX1, AUH, RAB4B, TBCC, UNC119, FECH, ELP1, LURAP1, IGF1, USP18, TM9SF1, CD86, NUDT16L1, GLDN, TMEM217, SERPINA9, MTHFS, ZFP37, GFER, GRN, TUBB, PROCR, NDEL1, DYNLL1, MIF4GD, PKNOX1, NF2, PRDX2, PFKM, CELA2B, MTHFD1L, CNST, RUNDC3A, NICOL1, SHARPIN, DNAL4, UQCC5, ZNF671, VPS37B, RFXANK, DENND11, NAGK, CDKN1B, GPI, EMC6, SRPK1, KCTD2, OAZ3, HEXIM2, DEDD2, SORBS1, THOC3, FASTK, DIPK2A, CDK2AP2, IRF2BP2, ANKRD13A, ABHD8, GLRX5, DECR2, ABHD14A, CPTP, RAB43, CYREN, SLC1A4, IRF2BPL, OGFR, ITGB1BP1, POLR3D, NAGLU, RHOB, MX2, JDP2, SLC25A22, HPSE, MS4A6E, PRKAA1, ZNF257, TDRD7, S100A10, IMPDH1, GPRIN1, LMNB2, URB2, PIGBOS1, GATC, OPRK1, ZBTB1, P2RX4, POLDIP3, MLPH, TMEM120A, FAAP24, ZNF76, TDRKH, CNPY4, BLOC1S1, CD151, EMC9, PEPD, MPZL2, NFKBIE, CST3, AXL, LIMK2, CIAO3, SLC8A2, KBTBD3, ANKLE2, OPTN, IGFBP2, B2M, STK32C, ACKR3, MARS2, ZNF324B, WDR17, IFI27L1, ELOVL3, SETD6, ACADSB, COMT, PTGER4, CYP3A5, POLD1, DPAGT1, IGSF8, ALG12, CPA2, ATP10A, TRAPPC2B, LIPC, SNTA1, SETMAR, NSMCE4A, RAB11FIP1, OTUD1, AMOTL1, C1QB, CMTR1, PRMT3, C2orf68, RSAD1, MTFR2, GBP7, RRP12, PYROXD1, SUSD3, NEXN, EIF2B2, EIF2B4, CASP9, ESYT2, TLNRD1, GMNN, SSU72, ITGAM, USP5, STX11, MOCS1, PYCR3, SLC25A25, TRPC6, TAOK2, APOO, GMPPA, EZR, SNPH, PEX16, ACAD9, ESS2, CDK5RAP1, VSIR, TSC22D3, DEF8, N4BP2L1, TMEM160, MCM8, DTNA, PIGW, PGAP3, SLC16A3, PSME3, DPYSL2, UXS1, DEF6, LGALS1, TMEM70, SUN2, BOK, XPR1, IFT74, TRIM15, BEX2, PDE6G, POLD4, SLC41A3, CAMK2D, RABL3, GPAM, PRMT2, DNAJC17, TNFRSF10B, ZNF285, TNNI1, SLC2A6, ZDHHC20, S100A13, CTU2, UBR7, PLCD1, HPCAL1, CDKN2A, NAXD, SLC39A3, NAGS, TNFRSF12A, ZBTB18, RNPS1, TRIM16, ACTR1A, SPESP1, CLCF1, TAF5, SPIRE1, GGCX, MNAT1, PRDM5, ANGPTL1, RAB7B, ORMDL3, TADA1, COA8, UBE2S, ERCC3, MED27, DCAF4, SESN2, ZNF571, DSE, POGLUT3, LLPH, KIF3B, DCTN5, ACSM3, SGMS2, CLINT1, MON1B, MZT2B, STAC3, SHLD1, MCM2, DDN, PELI3, ZNF71, MCM4, ALKBH2, SAMSN1, SPRTN, PYCR2, TP53I3, STK17B, HMOX1, MKKS, RND3, SPRYD4, HSPBP1, NKIRAS2, MCM6, GPR85, ACAP2, CLEC2B, WFS1, AAMDC, ARRB1, SRXN1, SWSAP1, CAB39L, METTL3, NDRG1, DCK, ECM2, KCTD17, PARP12, MAPT, TRIM35, DESI1, CCDC86, C16orf54, SLC33A2, RASGRP2, BSG, OTUB2, MAT2A, GABPB1, ZNF821, AKAP12, CA13, HPD, TSPAN15, RIPK2, PGM5, SLC35A2, EIF4EBP1, ZBTB42, CBLN3, C20orf202, FRRS1, TTLL1, MIIP, COQ4, TMEM64, MALT1, AIG1, UBA1, SLC39A14, STMN1, MT1M, TMTC2, SERPINA1, ERI1, CBX4, LPCAT3, SCAMP3, INPP5K, MPHOSPH6, POLR2E, CD55, RAB5C, ADISSP, TNFSF10, PEMT, EXOSC10, SOCS2, JOSD1, DGAT1, SLC4A2, FMC1, MCAT, H4C4, S100A1, PARD6A, RABGEF1, ACOT9, NUDT5, SECTM1, RPP25, AKT2, NKAIN1, CENPU, JAG1, DNASE1L1, SCGB3A2, GINS2, SSMEM1, LTBR, SHISA4, C16orf86, GBP2, CYB5D2, UAP1, TFRC, CD33, ZBTB35, ZDHHC24, UCKL1, KDM1B, SPOUT1, GRHL1, RAB11FIP4, PKDCC, GGA2, MRGBP, LDHD, ZDHHC12, GPAT4, DHX58, GPS1, ZNF100, KEAP1, HPGDS, C10orf88, B3GALT4, DNAAF2, CSNK2A3, RABL6, CD59, OSCAR, HS6ST1, FKBP4, WDR1, CHMP6, FBXO31, SMYD5, TIMM17B, EEIG2, UNC45A, ARF4, TYMP, UBTD1, OMD, PPP1R3B, PLOD1, CHRNE, PGM2L1, NAP1L5, MPST, EIF5A, SCFD2, DAPK3, ADGRE5, LRRC41, CEACAM21, MAD2L2, ERMARD, SLC27A4, ZDHHC16, EXTL3, CD5L, PWWP2B, BIN1, SYT4, GEMIN7, CSNK1A1, CDKN2B, DSTN, RANBP3L, MOV10L1, SIAE, CTNNB1, C18orf32, AKT1
Column: NIHMS1693697-supplement-4.xlsx-Gene_Module_6-AAAS
Caption: and 40 negative correlations among 24 cell populations and 26 gene modules (Figure 5A; **Table S5**)

Genes (118): HIP1R, C12orf75, SETBP1, NPAS1, CCSER1, RAB3IP, SLC2A1, FBLN5, STX1A, JAG2, CDC14A, CDKN1C, PLEKHG1, MBOAT2, ZNF33B, FBXO17, AJAP1, SMAD3, CCDC136, PLCB1, KLHL27, TENT5C, SH2D3A, FKBP11, ADAM28, VILL, RORC, ZDHHC15, GUCY1A1, LLGL2, S1PR5, NDRG2, FBXO27, SYNE2, KCNK5, TMEM121, CCDC102A, EFHD1, PATJ, RET, FAM167A, ATP2B4, EBF4, MCTP2, AMPD3, EPHB3, ETV1, LAD1, PRDM8, RAB19, MZB1, FHL2, DMWD, RAB27B, NBL1, SEMA4C, MAP3K9, ZNF827, NT5DC2, DOCK9, TOM1L1, CCL15, NINL, PDGFA, FUT1, TMEM25, TMEM154, SYNE1, APBB1, TTC22, ASAP3, BMP4, ZNF507, TFPI2, IRS1, SLC52A1, SYTL2, TC2N, MSRB3, BCAS4, NELL2, NCMAP, RAPGEF5, RADIL, ETNK2, TRIL, ENOX1, SPNS2, SPON2, JCHAIN, PHEX, CATSPERB, SHH, AXIN2, CLIC5, SLC25A23, STRBP, ITPR3, OSBPL7, CEACAM7, EEIG1, MCC, SLC37A3, ROBO1, CCDC88C, FAM110C, PXN, SDR42E1, IL17RD, HDC, RARG, ZNRF1, TMEM71, NPDC1, NTRK2, FAM169A, GCNT4, RAMP1
Column: NIHMS1693697-supplement-4.xlsx-Gene_Module_7-ABLIM1
Caption: and 40 negative correlations among 24 cell populations and 26 gene modules (Figure 5A; **Table S5**)

Genes (414): GPR52, MTUS2, DPYSL3, ACTR3B, CAV1, FGFBP2, PRKG1, ITIH6, LY6H, LTBP1, RARRES2, IQCN, SUN1, PCSK6, INPP5A, ARHGAP40, CYP46A1, SULT1E1, PACSIN3, CDC14B, KCNK2, DYNC2I1, TAS2R13, CHP2, B4GALT6, GNAI1, LRRC45, SLIT1, SKIDA1, HNF1B, GMNC, LMCD1, CHAD, SERPINB2, MYLK3, KANK2, TFF1, NLRP14, LIAT1, MAGI2, FOXQ1, GABBR1, LGALS9B, SACK1D, TMEM67, MED12L, AGER, SNX31, CLGN, CAND2, RERG, PSD, RABL2B, ANO3, IZUMO4, PAQR7, PTPN13, PHACTR3, DOC2B, SYT7, ACE2, INPP5E, DMBT1, SERPINA6, RYR3, ADIRF, NTF4, PTS, NRXN1, ARHGEF16, PLIN5, SERPINI2, POU2F3, CLDN22, ASCL3, TCF24, ADAM32, DYNC2I2, PRR7, MCMDC2, SPRY4, ZNF487, PCSK4, PARD3B, NPAS2, ACP6, ZDHHC11, RFX2, ZDHHC13, SACK1H, DRC11, TMCC2, CHRNA7, SCN4B, TTLL13, CDH13, CPEB1, DNAJC12, PDZK1IP1, SRCIN1, NRSN2, CIART, FAM177B, PCDHGA5, DNAAF11, MATN2, GREM1, MSMB, RNF150, SHANK3, ANGPT1, KATNIP, MAP3K6, ZNF273, CYP2E1, FBLIM1, GLI3, NID2, LGR6, GLYATL2, PCDHGA7, RAB44, RAB26, GPR135, ZNF214, HHATL, KY, TSLIG3C, TMEM61, DCST2, LYSMD1, PGBDF, EFR3B, ASB14, UMODL1, PYCR1, ACYP1, C1GALT1C1L, PPM1H, BCL9, CEP112, PLEKHB1, CXCL6, NFIX, SYDE2, ARMH4, PTPRQ, ACOX2, LRRC37A3, ADAM20, XKRX, HMGCS2, FOXN4, GHR, MTMR7, SERP2, KSR2, AGAP1, ZNF135, COL12A1, ENDOV, PRPF40B, SCARF2, RAVER2, MT3, OXGR1, LIME1, PCDHB13, SLC9A5, SCG2, RALGPS2, IFT38, FMN2, SULT2B1, APOD, COL7A1, AVIL, GLIS2, TRIM7, KCND3, TEDC1, CNTNAP3B, DSC3, SLC4A3, PDE4C, SLC6A15, TRIM45, MAP7, NHERF2, HPX, CYB5D1, MEIG1, KCNS3, CHTF18, C19orf18, C1QTNF12, CNTN4, HES4, TRIM73, TRPM6, DYNC2LI1, IFT57, PRRG2, CPXM2, EPHA2, MYO7B, PCSK5, SAPCD1, CLDN9, PDE1C, SPINK5, GPR37L1, BTBD3, SLC60A1, FAT4, SPPL2B, MMP28, SLC6A13, CNIH2, DPP10, NGFR, ECE1, MARCHF4, WNT3A, RAB11FIP3, ADAMTS13, POU2AF2, DLG5, AFDN, WDR35, STK32A, MSLN, MDFI, MIPOL1, DRC8, ACP7, KCNA1, PEG10, PRKG2, RGMB, EFS, COL8A1, B4GALNT3, DGKI, PKIB, USH1C, MTUS1, ARL3, TSPYL4, ABCA12, GJB7, PLLP, HYKK, SLC13A4, PROSER2, EML5, CFAP184, CRLF1, CDH8, LMO3, DCBLD2, TIMP4, RGN, ANXA8L1, HNF1A, CXorf58, CARD10, CDH12, CKMT1A, PTPRD, GP6, PHGDH, CALML4, STATH, CFI, SLC20A2, CYP2A6, PAPPA2, SPATA6, DNAJC27, C9orf43, GDPD1, BBS1, ANKRD53, KLLN, MTTP, SLC25A27, CYP2B6, CCNJL, USH2A, GOLM1, ITGA9, RNF223, MUCL1, CFAP418, DRC12, ABHD17C, ISLR, PRR15, DOK7, AKR1C1, ABI2, HUS1B, ADAMTS12, NPTX2, CLBA1, CRISP3, BNC1, SHC2, SKP2, IFT46, IFT27, SLC26A9, ICA1L, SHC3, SYNPO, SLC16A2, ITGA7, GFOD2, SERPINB10, GARIN1A, SGCE, IQCC, KIF26B, UNC79, MTARC2, CALML3, ATP6V1B1, NQO1, SLC6A20, POLQ, KATNAL2, MAP2, E2F5, FMO5, SPAG1, FSIP1, ZNF793, PTPN3, LGSN, RAD9A, LRRC1, ODF2, MATCAP1, CWH43, GPC1, CXCL1, CCDC3, ADAMTSL5, TFAP2C, GCAT, GNA14, NR2F1, KIRREL1, PDLIM3, TTPA, SLC4A11, TDRP, ARL4D, FAM221B, NUCB2, MORN2, SLC2A4, CABYR, EVA1C, CKMT1B, BSND, DUOX2, POLR2J2, ATP13A4, ABCC9, OSBP2, SOWAHA, PRDM16, NOL3, PCDH17, NAV3, LRWD1, USP54, FLNB, CNGA3, MYO18A, GCNA, TVP23C, ANKRD54, TUBB4B, LARP6, ADSS1, KCNN3, ATP13A5, GOLGA6L9, RGS5, STOX2, ARVCF, RIPK4, AIF1L, GATA6, LTBP4, LRRC31, AXDND1, IYD, GSTA3, AHCYL2, MEX3A, P4HTM, DCAF4L1, ENO3, FBXW9, DMRTA1, ANGPTL5, NEURL3, S100P, CC2D2A, ATP9A
Column: NIHMS1693697-supplement-4.xlsx-Gene_Module_8-AADAC
Caption: and 40 negative correlations among 24 cell populations and 26 gene modules (Figure 5A; **Table S5**)

Paper: PMC8133874 (part 3 of 6)
